Source: Rummagene, which extracts columns of genes from supplementary tables. Genes are given as human symbols even where the study used another organism, and not in the table's order.

Genes (11): EZH2, SH2B3, CBL, SF3B1, U2AF1, DNMT3A, MPL, CALR, CEBPA, KIT, TP53
Column: v1.xml-Table_2-Unnamed_0

Paper: PMC13702316
